Paper: PMC9794221
Gene lists read by software from the paper's tables and supplementary files (Rummagene). Names were converted to human gene symbols, whatever the organism studied; row order is not kept.

Column: medi-101-e32500.nxml--Cytokines
Genes (7): IL10, IL18, IL11, IL6, IL2, IL1B, IL4
